Gene lists read by software from the paper's tables and supplementary files (Rummagene). Names were converted to human gene symbols, whatever the organism studied; row order is not kept.

Genes (38): ITGAX, IL21, CCR8, HLA-DPB1, KIR3DL3, FOXP3, STAT4, CD8B, TNF, KIR3DL1, STAT1, KIR3DL2, CD19, NOS2, KIR2DS4, CD1C, IFNG, HLA-DQB1, DCX, MS4A4A, CSF1R, STAT6, TBX21, HLA-DPA1, CD8A, IL13, GATA3, CD163, STAT5A, VSIG4, CD86, NRP1, KIR2DL3, CD79A, PTGS2, TGFB1, IRF5, HLA-DRA
Column: fonc-12-781686.nxml--Cell_type
Caption: AUCs and 95% CI values of these five hallmark ABC transporters were calculated ( **Table 6**)  Prognostic value prediction of five hallmark ABC transporters in TCABCA8ABCA12ABCB6ABCB8ABCC10

Paper: PMC9273952
